Paper: PMC9237053
Gene lists read by software from the paper's tables and supplementary files (Rummagene). Names were converted to human gene symbols, whatever the organism studied; row order is not kept.

Column: 41467_2022_31218_MOESM7_ESM.xlsx-Fig_3c-Unnamed_0; 41467_2022_31218_MOESM7_ESM.xlsx-Supp_Fig_5b-Unnamed_0
Genes (5): IFNB1, IFNG, IL10, IL6, TNF
